Paper: PMC10510485
Gene lists read by software from the paper's tables and supplementary files (Rummagene). Names were converted to human gene symbols, whatever the organism studied; row order is not kept.

Column: IJBMS-26-1202.nxml--Unnamed_0; IJBMS-26-1202.nxml--Unnamed_1
Caption: protein spots were identified by tandem mass spectrometry and the details were represented in **Table 3**  Protein identification table depicting the data about the identified proteinsBCL2BCL2L1BAXMCL1BIKBIDBADBAK1BECN1CASP8MRPL38DDX3XSTIP1ATP5F1APKM
Genes (15): BAD PKM ATP5F1A MCL1 MRPL38 BAX STIP1 DDX3X BCL2L1 BCL2 CASP8 BID BECN1 BAK1 BIK
